Paper: PMC3274382
Gene lists read by software from the paper's tables and supplementary files (Rummagene). Names were converted to human gene symbols, whatever the organism studied; row order is not kept.

Column: main.nxml--Gene_symbol
Caption: for at least 25 genes, half of which had never been characterized as antiviral (**Table 1**)  Antiviral interferon-stimulated genesADARAPOBEC3BST2 (tetherin)C6orf150 (MB21D1)CD74DDIT4DDX58 (RIG-I)DDX60EIF2AK2 (PKR)GBP1, GBP2HPSEIFI44LIFI6/G1P3IFIH1 (MDA5)IFIT1/2/3/5IFITM1/2/3IRF1IRF7ISG15ISG20MAP3K14 (NIK)MOV10MS4A4AMX1 (MxA)MX2 (MxB)NAMPT (PBEF1)NT5C3OAS1/2/3OASLP2RY6PHF15PML (TRIM19)RSAD2 (viperin)RTP4SLC15A3SLC25A28SSBP3TREX1 (AGS1)TRIM5TRIM25SUN2 (UNC84B)ZC3HAV1 (ZAP)
Genes (22): ISG20 SLC15A3 TRIM5 MS4A4A CD74 TRIM25 NT5C3A IRF7 HPSE IFI44L MOV10 DDX60 JADE2 P2RY6 ISG15 IRF1 SLC25A28 SSBP3 DDIT4 RTP4 OASL ADAR
